Paper: PMC3551945
Source: Rummagene, which extracts columns of genes from supplementary tables. Genes are given as human symbols even where the study used another organism, and not in the table's order.

Column: pone.0054115.pdf-0-Unnamed_1
Genes (15): INPP4A EDAR HK2 TGOLN2 ALS2 GCC2 TMEM182 DCTN1 SFTPB MARCO NCK2 IL1R1 NPHP1 NPAS2 CTNNA2
